Paper: PMC5579049
Gene lists read by software from the paper's tables and supplementary files (Rummagene). Names were converted to human gene symbols, whatever the organism studied; row order is not kept.

Column: 41598_2017_9918_MOESM2_ESM.xlsx-Sheet1-Gene_symbol
Caption: Supplementary Table S1
Genes (741): RRP9, NSUN2, RBX1, NR3C1, ZFAND6, NUDT21, AIMP2, RAN, ADI1, MRGBP, CDK1, ITPR1, MLLT6, MRE11, SFSWAP, REXO4, RPL19, CDK13, SLC25A24, WDR48, ACADVL, COX5B, HSPH1, ATP5F1C, INTS12, ACTA2, RRM1, TTC33, HMGCL, KANSL1, FASTKD1, JPH2, EIF3J, SNRNP40, EIF3L, PRKDC, SRRM1, VIM, PSMC6, TTC1, RPS23, BMAL1, NPAT, RPL34, DLST, EDF1, BASP1, TMSB4X, ENO1, MYL6, INO80D, ME2, MIF, TAF1B, PPA2, MYH9, ILF2, EXOSC9, FSCN1, NPM1, MACROD1, SERBP1, TPM3, RPS5, TFIP11, RSF1, MED8, WIZ, ING4, AFF4, UROS, SYAP1, NOM1, DIS3, PPCS, LASP1, ACLY, SLC25A6, HSPD1, MLLT3, MEF2C, EEF2, SYNPO, DKC1, ECI2, CTNND1, EYA3, TUBAL3, ANAPC7, UTP18, PNPT1, CAPZA1, NOP56, RPL11, CDC7, RBM27, AHCY, HMGA1, GMPS, FEN1, CCT5, YARS1, SNRPB2, RXRB, LRPPRC, MRTFB, PRRC2C, NUP153, ALDH18A1, AK2, TUBB, ZNF473, PHIP, HSP90AB1, KRT10, CRIP1, MED27, ING5, FLYWCH2, MBNL1, SET, ENO3, WAC, FKBP3, PHF3, MTHFD1L, GLUD1, TMPO, NNMT, SUPT16H, POLD3, MAD2L1, PRPF19, BCL7B, H4C7, ACOX1, MAP7D2, H2BC14, ACTR8, JUNB, ACAT2, HSP90AA1, H2AJ, PSMC4, PAXIP1, MTREX, CHTOP, NUCKS1, DMAP1, CCT3, CHD4, ATP5F1E, SAFB2, BCL9L, ZNHIT1, TCF20, BRCA1, CDC23, RPS28, CISD1, DDX39A, TMEM232, NCOR2, HSPA8, ATXN7, PARP1, DYNC1H1, KHDC4, PITRM1, TUBA1C, XRCC6, GON7, NACA, NASP, THUMPD1, RERE, SFPQ, HNRNPU, PBK, PEX5, NUCLEOLIN, WIPI2, KIF4A, PAK2, BRF1, NAA15, RFC5, NMT1, LDHA, HIRA, MSL2, ALYREF, ACOT13, PPAT, SNRPE, TPI1, MAGEE1, EAF1, CLTA, HADHA, PPIA, PUF60, GABPB2, C1orf52, CEBPG, H1-4, HMGCS1, DSTN, CDK5, THG1L, TRIM29, NEDD8, CFDP1, ISOC1, ZYX, PTBP1, KHDRBS1, ENSA, NANS, IARS2, TMSB10, RECQL, RBM39, WDR75, XPO1, DDX47, HNRNPR, ECPAS, ACAT1, PPA1, RPS25, ZNF740, CWC15, C12orf57, SDHA, ASS1, STAG2, C1orf174, SPTY2D1, NCOA3, FH, RBBP7, BRD3, DSC2, KAT6B, SMARCA5, ERH, TOX4, A2ML1, BANF1, PSMD12, HMGB2, RPL7A, RBM14, EBP, PRDX3, SUB1, BAZ1B, ATP5PO, ID1, NT5DC1, MEF2D, UBA2, EP400, STMN1, ZBTB33, TCOF1, RPL23A, GPATCH4, SSRP1, PSAT1, TPX2, ETV3, NAA50, CS, NFIC, DCPS, SPTAN1, MED13L, RNF216, MYBL1, RUVBL2, H2BC18, ZC3H11A, MED12, PARN, VAPA, PDPK1, GSTK1, ANP32B, ETFB, YWHAE, LUC7L, EWSR1, FUBP3, RPS3A, PKM, ACTB, S100A16, PHF20, HMGN5, MPHOSPH10, CASP3, PRR12, YWHAH, EPRS1, XPOT, AHNAK, RPL13, MATR3, EPS15, SUZ12, CUEDC2, SMCHD1, BEND3, DBT, LMNB2, WDR76, HUWE1, ZC3H18, CACYBP, LIG1, L2HGDH, VDAC2, SF3A1, DUT, SRSF11, GEMIN5, PARK7, CABIN1, H3-3A, CCT7, MOB1A, ACAD11, NFIA, PRDX1, PTMS, NOSIP, SMARCC1, PAICS, QSER1, TCP1, PPHLN1, PCID2, H1-2, AHSA1, MSN, MYC, FTSJ3, ATP5F1A, PFKM, HMGN2, UQCRHL, NBN, HDHD3, RBBP6, NIPBL, PPRC1, GNPAT, HSPA9, MBD4, DDX24, GPATCH8, RGPD3, RBIS, GATAD1, P4HB, GPKOW, GSTO1, EFHD2, SUPV3L1, PDHA1, H2BC5, SNRNP200, CCT6A, RAI1, BRIX1, KRT7, NKTR, PNP, HNRNPA3, BLVRA, SMC3, SMAP1, ATF6, SSB, MBIP, H1-10, LLPH, PFN1, UBA1, TRIB1, HDAC2, HNRNPC, CHMP4B, H2AZ1, MRPL46, NQO1, BRD9, TRIR, SRFBP1, PSMA8, AGXT2, NAE1, RBM19, MEF2A, CENPF, GAPDH, FOSL2, GOT2, EIF3K, NONO, TLE3, ETS1, TPM4, PSMD11, TADA3, SMARCC2, PHC3, STIP1, PHYH, MDC1, UBN2, ZNF652, CIC, ANXA2, JMJD1C, EEF1G, CAND1, RPL26, NCAPH2, BRPF3, H2BC17, RPLP2, METTL2B, RPL10, ANLN, DCD, S100A4, XRCC5, CUL2, MEAF6, LMNA, AQR, SLIRP, HNRNPL, TERF2IP, ENAH, ATP5PF, ATP5PD, DIDO1, KIF20A, CENPV, KRT8, ERF, PRDX5, SMYD5, PSMB7, G6PD, CHERP, MYH11, FASN, SNRNP35, C11orf58, BRD1, DDX21, UBE2T, ACAA2, DPY30, NCBP1, H2BC1, TPP2, CCT8, MMADHC, RPL29, CMBL, PDS5A, CAT, EIF2S2, EGFR, RPL38, RPL5, CHD3, MAML1, H2BC12, SPAG7, MYO6, RPL14, SF3B1, NEK9, VCL, CAD, METAP2, CUL4B, TAF9, G3BP1, MAML3, DPYD, H2AX, BRD4, RCC2, KLHL9, KDM2A, SPIN1, CDK7, NFRKB, KRT18, RBM22, DHX16, HSDL2, SYNRG, CPS1, OGDH, RANGAP1, ANXA1, CHAMP1, RPL7, FASTKD5, TKT, H2BC3, C1QBP, CKAP5, MED1, MCM7, CLIC1, TOP1, RRS1, HNRNPA0, CTCFL, TRIM28, NSD3, CHMP4C, ARPP19, RPL4, CAPZA2, TBCA, PGK1, ZNF638, MTA2, TOP2A, MAP7D3, HNRNPK, DLD, SLC25A4, KAT6A, MAPRE1, CCDC86, SHMT2, MED6, SCP2, DDX46, PLIN3, ATP5IF1, IK, HCFC1, S100A6, RPS8, GTF2I, WDR70, TXN, INTS1, HSD17B10, WBP11, ASH1L, RFC1, KRT1, NOP58, PPIL2, CAST, FOXF1, EED, DBNL, TALDO1, XAB2, ECHS1, TRAP1, BRD8, VDAC1, BTF3, PGP, CCT4, BRPF1, RAD23B, LBR, COLQ, ALDH9A1, PIGR, ZFR, ACOT7, RPL3, EHHADH, DDX59, ZFAND5, PARVB, DOCK7, ATP5F1D, TARS1, ILF3, RPL28, RPL30, PPP1R10, ATP5F1B, PMS2, MBTD1, TUBB4B, EIF4H, PRRC2A, SNW1, NKAP, ABCE1, POLE4, PFKL, ZNF79, FBXL17, AAGAB, PYCR2, YWHAB, FAHD1, HDAC1, S100A11, HSPE1, RPL24, BPHL, BCAT2, SMC5, PPM1G, SFN, RPS27A, RARS1, HTATSF1, IMMT, S100A10, LEKR1, AUH, PTPN11, AKR1C3, NFAT5, A2M, CTTN, AK4, DHX15, NCOA6, FLNB, NUP50, SIN3A, TSPYL1, SRRM2, ATP5PB, PCNP, URB1, MLLT1, TUFM, SRSF6, CIZ1, DHTKD1, VAPB, CPNE1, CCNT1, SMC2, PSMA3, NR2C2, CSTB, BCLAF1, SYNCRIP, BAZ1A, NIBAN2, HMGN3, HADHB, TPR, PHF5A, CSNK2B, RPL10A, UBN1, DEK, CTDP1, PCNA, H2BC13, ARG2, CSE1L, YEATS2, EEF1B2, EP300, LLGL1, THNSL1, MCM5, CREBBP, ATF4, THYN1, MDH2, COIL, TUT1, PARVA, DUSP12, THRAP3, HDGF, ANXA11, RSL1D1, EIF4A1, PTGES3, TFAP2A, PDHB, STOML2, MCM9, XPNPEP1, RPL27, EIF4B, PDAP1, CLTC, SMNDC1, ASCC3, STARD9, RANBP2, ACSS2, SNRNP70, NUP107, MED28, IRF2BP2, PLEC, PSMC1, ATP6V1G1, DAZAP1, SLC25A5, CAP1, RUVBL1, PRRC2B, USP22, SON, RBM26, MITF, PDCD11, PHAX, ACADM, PLK1, NDUFA9, MCM4, PRDX6, SARS2, MRPL47, OAS3, LACTB2, DAP

Column: 41598_2017_9918_MOESM3_ESM.xlsx-Sheet1-Gene_symbol
Caption: mapped to specific domains. The full list is in the supplementary material (Supplementary Table **S2**)  Supplementary Table S2
Genes (132): BRPF3, ZNF652, CHAMP1, PIGR, CLIC1, BRPF1, STMN1, CENPV, KRT10, C1QBP, H1-4, NUCLEOLIN, EPRS1, SPTY2D1, TPR, TFIP11, RPL19, PKM, HNRNPK, YWHAE, MAPRE1, KRT8, NAE1, SLC25A5, PLEC, LMNA, PPIA, ING5, MSN, DSTN, SMARCA5, BRD3, NCBP1, PCNA, HNRNPC, FASN, NUCKS1, DSC2, PTPN11, CHMP4B, TRIM28, RRS1, CENPF, RBM14, SMC2, LASP1, EEF2, PRPF19, RUVBL1, PDPK1, ANXA1, GAPDH, CDK1, KRT7, NAA50, PRDX1, SLC25A4, H2AZ1, EP300, THRAP3, CPNE1, TOP1, TERF2IP, ANXA2, CPS1, YWHAH, ILF3, ENO1, GPKOW, ZNF79, PTGES3, S100A16, CDK5, PPM1G, PTMS, H3-3A, VIM, UBN2, HDGF, ZNF473, SMC5, NACA, CACYBP, HSPA8, TMPO, NPM1, NASP, KLHL9, XPOT, PUF60, TRIB1, S100A4, MYH9, GSTO1, NUP50, MED1, DLD, SFPQ, MBIP, PARK7, EGFR, RAD23B, TPM3, EAF1, RPL24, MTHFD1L, MDH2, FKBP3, PRR12, ENAH, EIF3J, CREBBP, ANAPC7, TBCA, EEF1G, TPM4, SCP2, TUBA1C, NUDT21, SARS2, SRRM2, SRSF6, WIPI2, HADHB, S100A6, MSL2, ANLN, HNRNPU, CFDP1, TUFM, NSD3, ACADVL
